Paper: PMC5506641
Source: Rummagene, which extracts columns of genes from supplementary tables. Genes are given as human symbols even where the study used another organism, and not in the table's order.

Column: main.nxml--Formulation; main.nxml--Formulation_code
Caption: p = 0.995 for T50%. The values for MDT and T50% are shown in **Table 8**  MDT and T50% values for all formulationsReferenceF1F2F3F4F5F6F7
Genes (5): ATP5PF F2 F3 F5 F7
